Paper: PMC9331117
Source: Rummagene, which extracts columns of genes from supplementary tables. Genes are given as human symbols even where the study used another organism, and not in the table's order.

Column: ijms-23-08136.nxml--Symbol
Caption: activation protein zeta (YWHAZ). Many of the findings listed here are also summarized in **Table 2**  The effects of topical glaucoma medication on tear proteins according to previous literatureTopical Glaucoma Medication with PreservativesANXA1AZGP1CCL2CCL3CST1CST2CST4FGF2CSF3IGHA1IGHA2IGHG1IGHG2IGHG4IGKCJCHAINIFNGIL1BIL2IL4IL5IL6IL7IL8IL10IL12AIL13IL15IL17AKRT1LACRTLCN1LTFLYZMMP1MMP3MMP9OPRPNPDGFBPIGRPIPPRR4S100A4S100A8S100A9SCGB2A1TFTIMP1TIMP2TNFVEGFAYWHAZZG16B
Genes (47): AZGP1 IL12A IL2 TNF IL5 LACRT MMP3 LCN1 CST4 MMP9 CXCL8 PIGR PDGFB IL1B OPRPN CST1 CCL3 VEGFA PRR4 SCGB2A1 KRT1 LTF IL17A IL15 S100A9 CCL2 LYZ IL10 ZG16B IL13 CSF3 IL6 ANXA1 TIMP1 IL7 FGF2 YWHAZ S100A4 IFNG CST2 MMP1 TF IL4 TIMP2 JCHAIN PIP S100A8
